Source: Rummagene, which extracts columns of genes from supplementary tables. Genes are given as human symbols even where the study used another organism, and not in the table's order.

Genes (1280): AAMDC, ABCA1, ABCA3, ABCA7, ABCF2, ABCF2-H2BK1, ABHD4, ABTB1, ACAD10, ACAT2, ACBD4, ACP6, ACSF2, ACSL5, ACSS2, ACTL6A, ACTR3B, ACVRL1, ADA2, ADAMTS1, ADAMTS10, ADAMTS13, ADD1, ADGRB1, ADGRE5, ADGRG5, ADGRL1, ADPRH, ADRB2, ADSL, AEN, AGAP2, AGMAT, AGPAT4, AGRN, AHCY, AHNAK, AHNAK2, AIMP1, AK4, AKAP1, AKAP13, ALDH18A1, ALDH1A1, ALDH1B1, ALDH2, ALDH3B1, AMDHD1, ANAPC13, ANG, ANKLE1, ANKRD29, ANO10, ANO8, ANP32A, ANPEP, ANXA1, ANXA2, ANXA4, ANXA5, ANXA6, ANXA8, ANXA8L1, AP1G2, APOBEC3C, APOBR, APOL3, APOO, ARHGAP25, ARHGAP30, ARHGAP31, ARHGEF10L, ARHGEF3, ARHGEF40, ARHGEF9, ARL8A, ARSD, ART3, ASCC3, ASIC1, ASPNAT, ATAD3A, ATAD3B, ATF6B, ATOSA, ATOSB, ATP2B4, ATP8B3, AZIN2, BAG2, BBC3, BBS2, BCAS2, BCCIP, BEND3, BLMH, BLNK, BMF, BMS1, BOLA3, BOP1, BRIX1, BTD, BTG3, BTN3A1, BZW2, C11orf21, C11orf68, C12orf43, C12orf75, C12orf76, C16orf54, C1QBP, C1RL, C1orf21, C1orf54, C2orf68, C2orf81, C8orf33, C9orf40, CA2, CA5B, CACFD1, CACYBP, CALCOCO1, CALHM2, CAMK2N2, CAMLG, CAMP, CAPG, CAPN1, CAPN2, CAPN9, CAPS, CARM1, CASP10, CASP6, CAVIN3, CBARP, CBS, CBX7, CCDC102B, CCDC146, CCDC149, CCDC191, CCDC24, CCDC28A, CCDC59, CCDC69, CCDC86, CCDC92, CCDC97, CCDC9B, CCNA1, CCNB1IP1, CCND1, CCNDBP1, CCNE1, CCT2, CCT3, CCT4, CCT5, CCT6A, CCT7, CCT8, CD244, CD37, CD44, CD53, CD70, CD72, CD82, CD9, CDC25A, CDC25C, CDC42EP1, CDC42EP3, CDC42EP4, CDC45, CDC6, CDCA4, CDCA7L, CDK4, CDK5R2, CDKL3, CDKN2D, CEBPB, CELSR3, CENPV, CEP63, CEP83, CERS1, CFP, CHAC2, CHCHD3, CHCHD4, CHERP, CHRNA5, CHRNB1, CHST10, CHST11, CIAO1, CIAPIN1, CIBAR1, CIMAP1B, CKAP4, CLDN23, CLEC3B, CLN6, CLSTN1, CLSTN3, CLUH, CMSS1, CNBP, CNPPD1, CNPY4, CNTRL, COL6A2, COL9A3, COPS3, COPS4, COQ3, CPAMD8, CPQ, CRACR2A, CRAT, CREB3L4, CRIP1, CRIP2, CRISPLD2, CRYBG1, CRYZL1, CSE1L, CSF2RA, CSF3R, CSPG5, CSTF2, CTC1, CTDSP1, CTNNA1, CTPS1, CTSB, CTSC, CTSH, CTU2, CUL7, CX3CR1, CXCL1, CXCL11, CXCL8, CXCR4, CYB5D1, CYCS, CYRIA, CYTH1, DAAM1, DAPP1, DBNDD1, DCAF13, DCTD, DCTN2, DCUN1D5, DDN, DDX1, DDX18, DDX31, DDX47, DDX55, DENND5A, DEPDC5, DES, DESI1, DFFA, DGCR8, DHCR7, DHODH, DHRS1, DHRS7, DHX30, DHX37, DHX9, DIAPH1, DKC1, DLL4, DLX1, DNAAF5, DNAH14, DNAJA1, DNAJA3, DNAJA4, DNAJB1, DNAJB6, DNAJC11, DNAJC13, DNAJC2, DNAJC25, DNASE1, DNASE1L1, DNASE2, DOCK11, DORIP1, DOT1L, DPH2, DPYSL3, DPYSL4, DST, DTWD1, DTX4, DUSP10, DUSP14, DUSP18, DUSP2, DUSP9, E2F4, E2F5, EARS2, EBNA1BP2, EEF1AKMT4, EEF1E1, EEF2KMT, EFCAB11, EFHC1, EGR1, EGR4, EI24, EIF1AD, EIF2B3, EIF2S1, EIF3J, EIF4H, EIF5A, ELAC2, ELL3, ELOA, EMC1, EMP1, EMP3, ENG, ENHO, ENOPH1, EOMES, EPOR, EPS8L2, ERG28, ERGIC1, ERH, ERMAP, ESF1, ESRP1, ETF1, ETV4, EVI2A, EVI2B, EXOSC2, EXOSC3, EXOSC9, EZR, F11R, FABP5, FAM20C, FAM216A, FAM219B, FAM222A, FAM228B, FAM43A, FAM86B1, FAM89A, FARSA, FARSB, FBRSL1, FBXL2, FBXO24, FBXO25, FCER1G, FCHSD1, FDFT1, FEM1A, FERMT1, FFAR4, FGD2, FGD3, FGFR4, FGFRL1, FIG4, FKBP1B, FKBP4, FLOT2, FLRT2, FMNL1, FOS, FOXO4, FSAF1, FUT4, FXN, FXYD6, FZD2, G0S2, GABARAPL1, GABPB1, GAL, GAS6, GATAD2A, GBGT1, GBP3, GCA, GCSH, GEMIN4, GEMIN5, GFI1, GFM1, GFM2, GGPS1, GINS3, GLIPR1, GLRX, GLRX2, GM2A, GNAI2, GNG7, GNL3, GOLGB1, GOSR2, GOT2, GPA33, GPATCH4, GPBAR1, GPC1, GPN3, GPR132, GPR153, GPR3, GPR85, GRN, GRPEL1, GRWD1, GSN, GSPT1, GSTM4, GSTT2, GTF2A2, GTF2F2, GTPBP2, GTPBP4, GZF1, H1-0, H2AC11, H2AC6, H2AZ1, H2BC21, HAT1, HCFC2, HCK, HDAC11, HDAC5, HDAC6, HECTD3, HEXIM1, HINFP, HIVEP3, HMBS, HMGCL, HNRNPAB, HNRNPD, HNRNPDL, HNRNPU, HOXB13, HS1BP3, HSBP1, HSD11B1, HSD17B7, HSD3B7, HSP90AA1, HSP90AB1, HSPA14, HSPA4, HSPA4L, HSPA5, HSPA8, HSPA9, HSPD1, HSPE1, HSPH1, HYAL2, HYOU1, IARS1, ICA1, IDH3A, IDNK, IER5, IFRD2, IFT57, IGFLR1, IGSF10, IL10RA, IL10RB, IL15RA, IL18, IL3RA, IL7R, ILF3, IMP4, ING4, INPP5K, IPO11, IPO4, IPPK, IQCN, IQGAP1, IQGAP3, IQSEC1, IQSEC2, IRAG2, IRF5, IRF8, IRX5, ISG20L2, ISOC1, ITGA5, ITGA7, ITGAM, ITGB7, ITPRIPL1, IVNS1ABP, JAZF1, JHY, JMJD4, JUN, JUND, KASH5, KATNAL1, KATNB1, KAZN, KCNG1, KCNK5, KCNMB1, KCTD11, KCTD15, KCTD2, KCTD21, KCTD7, KIAA0040, KIAA0408, KIF3C, KIFAP3, KLC1, KLC4, KLF15, KLF2, KLF6, KLHDC2, KLHL21, KLHL29, KLHL3, KLHL30, KLK1, KMO, KNOP1, KPNB1, L3HYPDH, L3MBTL2, LAMB3, LAP3, LAPTM4A, LARS1, LAS1L, LBX2, LDHA, LDLR, LETM1, LGALS1, LGALS3, LHX6, LILRB4, LIMA1, LIMS2, LIX1L, LMNA, LOC102724159, LOC102724428, LOC112694756, LOC128706666, LPL, LRR1, LRRC14, LRRC25, LRRC28, LRRC37A3, LRRC4, LRRC59, LRRK2, LRSAM1, LRWD1, LSG1, LSM12, LTC4S, LTK, LTV1, LYAR, LYRM9, LYSMD2, MADD, MAGED2, MAGEF1, MAK16, MANBA, MAP1LC3B, MAP2K6, MAP4, MAP4K1, MAP7D3, MAPK3, MARCHF2, MARCHF9, MARCKSL1, MAT2A, MCEMP1, MCM10, MCUB, MED27, MEFV, METAP2, METTL21A, METTL2A, MEX3A, MFNG, MFSD2A, MFSD6, MGST3, MIEF2, MILR1, MINDY1, MIX23, MKRN1, MLX, MMP2, MPHOSPH10, MPHOSPH6, MROH1, MRPL19, MRPL3, MRPL50, MRPS30, MRPS35, MRRF, MRTO4, MS4A4A, MS4A6A, MST1, MSTO1, MTERF3, MTHFD1L, MTMR11, MTSS2, MUC1, MVK, MVP, MXD3, MXD4, MYBBP1A, MYC, MYCBP, MYO15B, MYO18A, MYO1C, MYO1F, MYO1G, MYOF, N4BP2L1, NAA20, NAA80, NAB2, NAE1, NAF1, NAGK, NAGS, NAPSA, NAT10, NBPF15, NCBP2, NCDN, NCOA6, NCS1, NDOR1, NDUFAF4, NEFH, NEIL1, NEIL2, NEK8, NFE2, NHSL2, NHSL3, NIF3L1, NIFK, NINJ2, NIP7, NIPAL3, NKG7, NKIRAS1, NKRF, NLE1, NLRP1, NLRP12, NME1, NMRK1, NOC2L, NOL10, NOL11, NOL6, NOLC1, NOP14, NOP16, NOP2, NOP58, NOTCH2NLA, NOXA1, NPAS1, NPC1, NPC2, NPM1, NPM3, NRARP, NRBP2, NRN1, NSA2, NSMF, NSUN2, NUCLEOLIN, NUDCD2, NUDT15, NUDT19, NUFIP1, NUMA1, NUP35, NUP62, NUP98, ODC1, OLIG2, OPN3, OPTN, ORAI3, ORC5, ORC6, OSTF1, OTUD1, OXNAD1, P2RX1, P2RX4, P2RY6, P4HA2, PA2G4, PACS1, PACS2, PAICS, PAK1IP1, PAN2, PANK4, PAQR8, PARD6A, PATL2, PAX8, PBX1, PBXIP1, PCID2, PCOLCE2, PDAP1, PDCD2L, PDCD4, PDE1B, PDE4DIP, PDIA4, PDIA6, PDK2, PDSS1, PDXP, PDZD7, PECAM1, PFAS, PFKFB3, PFKM, PGAM5, PGPEP1, PHF5A, PID1, PIGV, PIGZ, PIK3IP1, PIK3R5, PILRA, PIM1, PIM2, PINK1, PINX1, PISD, PKDCC, PLA2G6, PLAAT3, PLAU, PLCB2, PLCD1, PLD1, PLD3, PLD4, PLD6, PLEC, PLEKHO2, PLP2, PLPP1, PLSCR3, PLXNB3, PMM2, PMPCA, PNO1, PNPO, PNPT1, PODXL2, POLD4, POLDIP2, POLE3, POLR1B, POLR1E, POLR1G, POLR2C, POLR3D, POLR3F, POLR3G, POLR3GL, POLR3H, POLR3K, POP1, POU2F2, POU4F2, POU6F1, PPA1, PPARD, PPARG, PPID, PPIF, PPIL1, PPM1F, PPM1N, PPME1, PPP1R15A, PPP1R21, PPP2R2A, PRAM1, PRCP, PREP, PRMT1, PRMT2, PRMT3, PROCA1, PROCR, PRPF19, PRPF4, PRPS1, PRSS16, PSAP, PSMA3, PSMC3IP, PSMC6, PSMD11, PSMD14, PSMD3, PSMD6, PSMD7, PSME3, PSMG1, PTBP1, PTDSS1, PTGDS, PTGER4, PTK6, PTPN18, PTPN7, PTPRA, PTPRN2, PTPRO, PTS, PUM3, PUS7, PVR, PWP1, PWP2, PXN, PYCR1, QSOX2, RAB37, RAB3A, RAB4B, RAB5B, RABAC1, RABGGTB, RABIF, RAE1, RAET1G, RAP1GAP2, RARS1, RASA4B, RASGRP4, RASL10B, RASL11A, RASSF7, RBM28, RBMX, RCC1, RCC2, RCL1, REPIN1, RETREG2, RETREG3, RETSAT, REXO4, RFT1, RGS16, RHEBL1, RHOA, RHOB, RHOC, RIN3, RINL, RIOK1, RIOK2, RIOX1, RIOX2, RIPK1, RIPK3, RIPOR2, RMDN1, RMDN3, RMI2, RNASE4, RNASEH1, RNF122, RNF145, RNF19B, RNH1, ROGDI, RPF1, RPF2, RPIA, RPL7L1, RPP40, RPUSD4, RRAS, RRP1, RRP15, RRP1B, RRP7A, RRP9, RRS1, RSL1D1, RSL24D1, RSRP1, RTN2, RTN4R, RUVBL1, RWDD2A, RWDD4, S100A10, S100A4, S100A6, SAMHD1, SAPCD2, SBDS, SCAMP5, SCAPER, SCFD2, SCIMP, SCLY, SCML2, SCO1, SCPEP1, SDC1, SDHAF3, SDS, SEC23B, SELPLG, SEMA4A, SEMA4B, SERBP1, SERINC2, SERPINB1, SERPINH1, SET, SETD3, SETD6, SF3A3, SFTPD, SFXN3, SGK3, SH2D3C, SH2D4A, SH3BP5, SH3BP5L, SH3GLB1, SHISA4, SIAE, SIGMAR1, SIRPB2, SIRT2, SIRT5, SLA, SLBP, SLC10A4, SLC12A3, SLC12A9, SLC16A13, SLC16A5, SLC19A1, SLC1A4, SLC20A1, SLC25A17, SLC25A22, SLC25A33, SLC25A5, SLC27A2, SLC29A1, SLC2A1, SLC2A3, SLC2A6, SLC35D2, SLC35D3, SLC38A5, SLC41A1, SLC41A3, SLC43A3, SLC46A1, SLC5A6, SLC66A3, SLC67A1, SLC68A1, SLC6A8, SLC7A5, SLC7A7, SLC8B1, SLC9D1, SLCO4A1, SLFN5, SMG5, SMIM14, SMIM48, SMN1, SMO, SNAPC5, SNN, SNRPB2, SNRPE, SNX15, SNX33, SORD, SPACA9, SPIB, SPRY4, SPSB3, SRD5A1, SRF, SRPK3, SRPRA, SRPRB, SRSF2, SRSF3, SRSF6, SRSF7, SRXN1, SSB, SSBP2, SSBP3, SSRP1, ST6GALNAC4, STAC3, STAG3, STAMBPL1, STAT5A, STEAP3, STIP1, STK10, STK17A, STK38, STON1, STX2, SUMO3, SUN2, SUPT16H, SUSD1, SYF2, SYNC, SYNE1, SYNGR3, SYT11, SYT17, TBC1D17, TBCC, TBX19, TCERG1, TCOF1, TCP1, TCTA, TEPSIN, TERT, TEX10, TEX30, TFAP4, TFB2M, TGFB1I1, THBS3, TICAM2, TIMCC, TIMM17A, TIMM21, TIMM23, TIMM8A, TIMP2, TIPE1, TIPIN, TK2, TLCD3A, TMA16, TMBIM1, TMEM106A, TMEM107, TMEM120B, TMEM126B, TMEM14A, TMEM177, TMEM191B, TMEM191C, TMEM201, TMEM44, TMEM53, TMEM59, TMEM62, TMEM63B, TMEM70, TMEM80, TMT1A, TMUB2, TMX2, TNFRSF12A, TNFSF10, TNFSF12, TNFSF13, TNFSF9, TOE1, TOMM22, TOMM34, TOMM40, TOMM5, TONSL, TP53I11, TP53I3, TP53INP1, TP53INP2, TP53RK, TPD52L2, TPP1, TPRG1L, TPRKB, TRAF3, TRAF4, TRAP1, TRIB1, TRIM13, TRIM34, TRIM38, TRIM65, TRIM69, TRIM9, TRIOBP, TRIP13, TRIP4, TRIT1, TRMT10C, TRMT6, TRPM4, TSC22D3, TSEN2, TSPAN14, TSPAN3, TSPAN32, TSR1, TTC38, TTC4, TTC7A, TTI1, TTLL1, TTLL12, TTLL3, TUBA1A, TUBA8, TUBB2A, TUBG1, TWNK, TXNDC5, TXNIP, TYW3, U2AF1, U2AF2, UACA, UBALD2, UBE2V2, UBIAD1, UBQLN4, UBTF, UBXN8, UCP2, ULBP2, UNC5B, UNG, URB2, URI1, USP10, USP2, USP39, USP40, UTP11, UTP14A, UTP15, UXS1, VAT1, VDAC1, VGLL4, VIM, VMAC, VPS35L, VPS39, VPS8, VPS9D1, VRK3, WASHC2C, WASHC3, WBP1L, WDR12, WDR19, WDR4, WDR43, WDR45B, WDR5, WDR73, WDR75, WDR77, WDTC1, WIPI1, WNK2, WNT10B, WT1, XBP1, XPO5, XRCC3, XRCC5, YARS1, YIPF3, YPEL1, YPEL3, YPEL5, YRDC, YTHDF1, YWHAE, YWHAH, ZBTB2, ZC3H15, ZCCHC17, ZCWPW1, ZDHHC3, ZER1, ZFYVE1, ZNF202, ZNF277, ZNF33B, ZNF385A, ZNF467, ZNF487, ZNF575, ZNF584, ZNF621, ZNF763, ZNF836, ZNF846, ZNF862, ZNG1C, ZSCAN5A
Column: BNEO_NEO-2026-001080R1-mmc3.xlsx-AML3_PITvs_VEH-ensembl_gene_id

Genes (1307): AAMDC, ABCA1, ABCA3, ABCA7, ABCF2, ABCF2-H2BK1, ABHD4, ABTB1, ACAD10, ACAT2, ACBD4, ACP6, ACSF2, ACSL5, ACSS2, ACTL6A, ACTR3B, ACVRL1, ADA2, ADAMTS1, ADAMTS10, ADAMTS13, ADD1, ADGRB1, ADGRE5, ADGRG5, ADGRL1, ADPRH, ADRB2, ADSL, AEN, AGAP2, AGMAT, AGPAT4, AGRN, AHCY, AHNAK, AHNAK2, AIMP1, AK4, AK6, AKAP1, AKAP13, ALDH18A1, ALDH1A1, ALDH1B1, ALDH2, ALDH3B1, ALOX5, AMDHD1, ANAPC13, ANG, ANKLE1, ANKRD29, ANO10, ANO8, ANP32A, ANPEP, ANXA1, ANXA2, ANXA4, ANXA5, ANXA6, ANXA8, ANXA8L1, AP1G2, APOBEC3C, APOBR, APOL3, APOO, ARHGAP25, ARHGAP27, ARHGAP30, ARHGAP31, ARHGEF10L, ARHGEF3, ARHGEF40, ARHGEF9, ARL8A, ARSD, ART3, ASCC3, ASIC1, ASPNAT, ATAD3A, ATAD3B, ATF6B, ATOSA, ATOSB, ATP2B4, ATP8B3, AZIN2, B3GALT4, BAG2, BBC3, BBS2, BCAS2, BCCIP, BEND3, BLMH, BLNK, BMF, BMS1, BOLA2-SMG1P6, BOLA3, BOP1, BRIX1, BTD, BTG3, BTN3A1, BZW2, C11orf21, C11orf68, C12orf43, C12orf75, C12orf76, C16orf54, C1QBP, C1RL, C1orf21, C1orf54, C2orf68, C2orf81, C8orf33, C9orf40, CA2, CA5B, CACFD1, CACYBP, CALCOCO1, CALHM2, CAMK2N2, CAMLG, CAMP, CAPG, CAPN1, CAPN2, CAPN9, CAPS, CARM1, CASP10, CASP6, CAVIN3, CBARP, CBS, CBX7, CCDC102B, CCDC146, CCDC149, CCDC191, CCDC24, CCDC28A, CCDC59, CCDC69, CCDC86, CCDC92, CCDC97, CCDC9B, CCNA1, CCNB1IP1, CCND1, CCNDBP1, CCNE1, CCT2, CCT3, CCT4, CCT5, CCT6A, CCT7, CCT8, CD244, CD37, CD44, CD53, CD70, CD72, CD82, CD9, CDC25A, CDC25C, CDC42EP1, CDC42EP3, CDC42EP4, CDC45, CDC6, CDCA4, CDCA7L, CDK4, CDK5R2, CDKL3, CDKN2D, CEBPB, CELSR3, CENPV, CEP63, CEP83, CERS1, CFD, CFP, CHAC2, CHCHD3, CHCHD4, CHERP, CHRNA5, CHRNB1, CHST10, CHST11, CIAO1, CIAPIN1, CIBAR1, CIMAP1B, CKAP4, CLDN23, CLEC3B, CLN6, CLSTN1, CLSTN3, CLUH, CMSS1, CNBP, CNPPD1, CNPY4, CNTRL, COL6A2, COL9A3, COPS3, COPS4, COQ3, CPAMD8, CPQ, CRACR2A, CRAT, CREB3L4, CRIP1, CRIP2, CRISPLD2, CRYBG1, CRYZL1, CSE1L, CSF2RA, CSF3R, CSNK2B, CSPG5, CSTF2, CTC1, CTDSP1, CTNNA1, CTPS1, CTSB, CTSC, CTSH, CTU2, CUL7, CX3CR1, CXCL1, CXCL11, CXCL8, CXCR4, CYB5D1, CYCS, CYRIA, CYTH1, DAAM1, DAPP1, DBNDD1, DCAF13, DCTD, DCTN2, DCUN1D5, DDAH2, DDN, DDX1, DDX18, DDX31, DDX39B, DDX47, DDX55, DENND5A, DEPDC5, DES, DESI1, DFFA, DGCR8, DHCR7, DHODH, DHRS1, DHRS7, DHX30, DHX37, DHX9, DIAPH1, DKC1, DLL4, DLX1, DNAAF5, DNAH14, DNAJA1, DNAJA3, DNAJA4, DNAJB1, DNAJB6, DNAJC11, DNAJC13, DNAJC2, DNAJC25, DNASE1, DNASE1L1, DNASE2, DOCK11, DORIP1, DOT1L, DPH2, DPYSL3, DPYSL4, DST, DTWD1, DTX4, DUSP10, DUSP14, DUSP18, DUSP2, DUSP9, E2F4, E2F5, EARS2, EBNA1BP2, EEF1AKMT4, EEF1E1, EEF2KMT, EFCAB11, EFHC1, EGR1, EGR4, EI24, EIF1AD, EIF2B3, EIF2S1, EIF3J, EIF4H, EIF5A, ELAC2, ELL3, ELOA, EMC1, EMP1, EMP3, ENG, ENHO, ENOPH1, EOMES, EPOP, EPOR, EPS8L2, ERG28, ERGIC1, ERH, ERMAP, ESF1, ESRP1, ETF1, ETV4, EVI2A, EVI2B, EXOSC2, EXOSC3, EXOSC9, EZR, F11R, FABP5, FAM20C, FAM216A, FAM219B, FAM222A, FAM228B, FAM43A, FAM86B1, FAM89A, FARSA, FARSB, FBRSL1, FBXL2, FBXO24, FBXO25, FCER1G, FCHSD1, FDFT1, FEM1A, FERMT1, FFAR4, FGD2, FGD3, FGFR4, FGFRL1, FIG4, FKBP1B, FKBP4, FLOT1, FLOT2, FLRT2, FMNL1, FOS, FOXO4, FSAF1, FUT4, FXN, FXYD6, FZD2, G0S2, GABARAPL1, GABPB1, GAL, GAS6, GATAD2A, GBGT1, GBP3, GCA, GCSH, GEMIN4, GEMIN5, GFI1, GFM1, GFM2, GGPS1, GINS3, GLIPR1, GLRX, GLRX2, GM2A, GNAI2, GNG7, GNL3, GOLGB1, GOSR2, GOT2, GPA33, GPATCH4, GPBAR1, GPC1, GPN3, GPR132, GPR153, GPR3, GPR85, GRN, GRPEL1, GRWD1, GSN, GSPT1, GSTM4, GSTT2, GTF2A2, GTF2F2, GTF2H2, GTPBP2, GTPBP4, GZF1, H1-0, H2AC11, H2AC6, H2AZ1, H2BC21, HAT1, HCFC2, HCK, HDAC11, HDAC5, HDAC6, HECTD3, HEXIM1, HINFP, HIVEP3, HMBS, HMGCL, HNRNPAB, HNRNPD, HNRNPDL, HNRNPU, HOXB13, HS1BP3, HSBP1, HSD11B1, HSD17B7, HSD3B7, HSP90AA1, HSP90AB1, HSPA14, HSPA4, HSPA4L, HSPA5, HSPA8, HSPA9, HSPD1, HSPE1, HSPH1, HYAL2, HYOU1, IARS1, ICA1, IDH3A, IDNK, IER5, IFRD2, IFT57, IGFLR1, IGSF10, IL10RA, IL10RB, IL15RA, IL18, IL3RA, IL7R, ILF3, IMP4, ING4, INPP5K, IPO11, IPO4, IPPK, IQCN, IQGAP1, IQGAP3, IQSEC1, IQSEC2, IRAG2, IRF5, IRF8, IRX5, ISG20L2, ISOC1, ITGA5, ITGA7, ITGAM, ITGB7, ITPRIPL1, IVNS1ABP, JAZF1, JHY, JMJD4, JUN, JUND, KASH5, KATNAL1, KATNB1, KAZN, KCNG1, KCNK5, KCNMB1, KCTD11, KCTD15, KCTD2, KCTD21, KCTD7, KIAA0040, KIAA0408, KIF3C, KIFAP3, KLC1, KLC4, KLF15, KLF2, KLF6, KLHDC2, KLHL21, KLHL29, KLHL3, KLHL30, KLK1, KMO, KNOP1, KPNB1, L3HYPDH, L3MBTL2, LAMB3, LAP3, LAPTM4A, LARS1, LAS1L, LBX2, LDHA, LDLR, LETM1, LGALS1, LGALS3, LHX6, LILRA2, LILRB4, LIMA1, LIMS2, LIX1L, LMNA, LOC102724159, LOC102724428, LOC112694756, LOC128706666, LPL, LRR1, LRRC14, LRRC25, LRRC28, LRRC37A3, LRRC4, LRRC59, LRRK2, LRSAM1, LRWD1, LSG1, LSM12, LTC4S, LTK, LTV1, LYAR, LYRM9, LYSMD2, MADD, MAGED2, MAGEF1, MAK16, MANBA, MAP1LC3B, MAP2K6, MAP4, MAP4K1, MAP7D3, MAPK3, MAPT, MARCHF2, MARCHF9, MARCKSL1, MAT2A, MCEMP1, MCM10, MCUB, MED27, MEFV, METAP2, METTL21A, METTL2A, MEX3A, MFNG, MFSD2A, MFSD6, MGST3, MICA, MIEF2, MILR1, MINDY1, MIX23, MKRN1, MLX, MMP2, MPHOSPH10, MPHOSPH6, MROH1, MRPL19, MRPL3, MRPL50, MRPS30, MRPS35, MRRF, MRTO4, MS4A4A, MS4A6A, MST1, MSTO1, MTERF3, MTHFD1L, MTMR11, MTSS2, MUC1, MVK, MVP, MXD3, MXD4, MYBBP1A, MYC, MYCBP, MYO15B, MYO18A, MYO1C, MYO1F, MYO1G, MYOF, N4BP2L1, NAA20, NAA80, NAB2, NAE1, NAF1, NAGK, NAGS, NAPSA, NAT10, NBPF15, NCBP2, NCDN, NCOA6, NCS1, NDOR1, NDUFAF4, NEFH, NEIL1, NEIL2, NEK8, NEU1, NFE2, NHSL2, NHSL3, NIF3L1, NIFK, NINJ2, NIP7, NIPAL3, NKG7, NKIRAS1, NKRF, NLE1, NLRP1, NLRP12, NME1, NMRK1, NOC2L, NOL10, NOL11, NOL6, NOLC1, NOP14, NOP16, NOP2, NOP58, NOTCH2NLA, NOXA1, NPAS1, NPC1, NPC2, NPM1, NPM3, NRARP, NRBP2, NRN1, NSA2, NSMF, NSUN2, NTAN1, NUCLEOLIN, NUDCD2, NUDT15, NUDT19, NUFIP1, NUMA1, NUP35, NUP62, NUP98, ODC1, OLIG2, OPN3, OPTN, ORAI3, ORC5, ORC6, OSTF1, OTUD1, OXNAD1, P2RX1, P2RX4, P2RY6, P4HA2, PA2G4, PACS1, PACS2, PAICS, PAK1IP1, PAN2, PANK4, PAQR8, PARD6A, PATL2, PAX8, PBX1, PBXIP1, PCID2, PCOLCE2, PDAP1, PDCD2L, PDCD4, PDE1B, PDE4DIP, PDIA4, PDIA6, PDK2, PDSS1, PDXP, PDZD7, PECAM1, PFAS, PFKFB3, PFKM, PGAM5, PGPEP1, PHF5A, PID1, PIGV, PIGW, PIGZ, PIK3IP1, PIK3R5, PILRA, PIM1, PIM2, PINK1, PINX1, PISD, PKDCC, PLA2G6, PLAAT3, PLAU, PLCB2, PLCD1, PLD1, PLD3, PLD4, PLD6, PLEC, PLEKHO2, PLP2, PLPP1, PLSCR3, PLXNB3, PMM2, PMPCA, PNO1, PNPO, PNPT1, PODXL2, POLD4, POLDIP2, POLE3, POLR1B, POLR1E, POLR1G, POLR2C, POLR3D, POLR3F, POLR3G, POLR3GL, POLR3H, POLR3K, POP1, POU2F2, POU4F2, POU6F1, PPA1, PPARD, PPARG, PPID, PPIF, PPIL1, PPM1F, PPM1N, PPME1, PPP1R15A, PPP1R21, PPP2R2A, PPT2, PRAM1, PRCP, PREP, PRMT1, PRMT2, PRMT3, PROCA1, PROCR, PRPF19, PRPF4, PRPS1, PRRT1, PRSS16, PSAP, PSMA3, PSMC3IP, PSMC6, PSMD11, PSMD14, PSMD3, PSMD6, PSMD7, PSME3, PSMG1, PTBP1, PTDSS1, PTGDS, PTGER4, PTK6, PTPN18, PTPN7, PTPRA, PTPRN2, PTPRO, PTS, PUM3, PUS7, PVR, PWP1, PWP2, PXN, PYCR1, PYCR3, QSOX2, RAB37, RAB3A, RAB4B, RAB5B, RABAC1, RABGGTB, RABIF, RAE1, RAET1G, RAP1GAP2, RARS1, RASA4B, RASGRP4, RASL10B, RASL11A, RASSF7, RBM28, RBMX, RCC1, RCC2, RCL1, REPIN1, RETREG2, RETREG3, RETSAT, REXO4, RFT1, RGS16, RHEBL1, RHOA, RHOB, RHOC, RIN3, RINL, RIOK1, RIOK2, RIOX1, RIOX2, RIPK1, RIPK3, RIPOR2, RMDN1, RMDN3, RMI2, RNASE4, RNASEH1, RNF122, RNF145, RNF19B, RNH1, ROGDI, RPF1, RPF2, RPIA, RPL7L1, RPP40, RPS17, RPUSD4, RRAS, RRP1, RRP15, RRP1B, RRP7A, RRP9, RRS1, RSL1D1, RSL24D1, RSRP1, RTN2, RTN4R, RUVBL1, RWDD2A, RWDD4, RXRB, S100A10, S100A4, S100A6, SAMHD1, SAPCD2, SBDS, SCAMP5, SCAPER, SCFD2, SCIMP, SCLY, SCML2, SCO1, SCPEP1, SDC1, SDHAF3, SDS, SEC23B, SELPLG, SEMA4A, SEMA4B, SERBP1, SERINC2, SERPINB1, SERPINH1, SET, SETD3, SETD6, SF3A3, SFTPD, SFXN3, SGK3, SH2D3C, SH2D4A, SH3BP5, SH3BP5L, SH3GLB1, SHISA4, SIAE, SIGMAR1, SIRPB2, SIRT2, SIRT5, SLA, SLBP, SLC10A4, SLC12A3, SLC12A9, SLC16A13, SLC16A5, SLC19A1, SLC1A4, SLC20A1, SLC25A17, SLC25A22, SLC25A33, SLC25A5, SLC27A2, SLC29A1, SLC2A1, SLC2A3, SLC2A6, SLC35D2, SLC35D3, SLC38A5, SLC41A1, SLC41A3, SLC43A3, SLC46A1, SLC5A6, SLC66A3, SLC67A1, SLC68A1, SLC6A8, SLC7A5, SLC7A7, SLC8B1, SLC9D1, SLCO4A1, SLFN5, SMG5, SMIM14, SMN1, SMO, SNAPC5, SNN, SNRPB2, SNRPE, SNX15, SNX33, SORD, SPACA9, SPIB, SPRY4, SPSB3, SRD5A1, SRF, SRPK3, SRPRA, SRPRB, SRSF2, SRSF3, SRSF6, SRSF7, SRXN1, SSB, SSBP2, SSBP3, SSRP1, ST6GALNAC4, STAC3, STAG3, STAMBPL1, STAT5A, STEAP3, STIP1, STK10, STK17A, STK38, STON1, STX2, SUMO3, SUN2, SUPT16H, SURF4, SUSD1, SYF2, SYNC, SYNE1, SYNGR3, SYT11, SYT17, TAF9, TAP2, TBC1D17, TBCC, TBX19, TCERG1, TCOF1, TCP1, TCTA, TEPSIN, TERT, TEX10, TEX30, TFAP4, TFB2M, TGFB1I1, THBS3, TICAM2, TIMCC, TIMM17A, TIMM21, TIMM23, TIMM8A, TIMP2, TIPE1, TIPIN, TK2, TLCD3A, TMA16, TMBIM1, TMEM106A, TMEM107, TMEM120B, TMEM126B, TMEM14A, TMEM177, TMEM191B, TMEM191C, TMEM201, TMEM44, TMEM53, TMEM59, TMEM62, TMEM63B, TMEM70, TMEM80, TMT1A, TMUB2, TMX2, TNFRSF12A, TNFSF10, TNFSF12, TNFSF13, TNFSF9, TOE1, TOMM22, TOMM34, TOMM40, TOMM5, TONSL, TP53I11, TP53I3, TP53INP1, TP53INP2, TP53RK, TPD52L2, TPP1, TPRG1L, TPRKB, TRAF3, TRAF4, TRAP1, TRIB1, TRIM13, TRIM34, TRIM38, TRIM65, TRIM69, TRIM9, TRIOBP, TRIP13, TRIP4, TRIT1, TRMT10C, TRMT6, TRPM4, TSC22D3, TSEN2, TSPAN14, TSPAN3, TSPAN32, TSR1, TTC38, TTC4, TTC7A, TTI1, TTLL1, TTLL12, TTLL3, TUBA1A, TUBA8, TUBB2A, TUBG1, TWNK, TXNDC5, TXNIP, TYW3, U2AF1, U2AF2, UACA, UBALD2, UBE2V2, UBIAD1, UBQLN4, UBTF, UBXN8, UCP2, ULBP2, UNC5B, UNG, URB2, URI1, USP10, USP2, USP39, USP40, UTP11, UTP14A, UTP15, UXS1, VAT1, VDAC1, VGLL4, VIM, VMAC, VPS35L, VPS39, VPS8, VPS9D1, VRK3, WASHC2C, WASHC3, WBP1L, WDR12, WDR19, WDR4, WDR43, WDR45B, WDR5, WDR73, WDR75, WDR77, WDTC1, WIPI1, WNK2, WNT10B, WT1, XBP1, XPO5, XRCC3, XRCC5, YARS1, YIPF3, YPEL1, YPEL3, YPEL5, YRDC, YTHDF1, YWHAE, YWHAH, ZBTB2, ZBTB22, ZBTB9, ZC3H15, ZCCHC17, ZCWPW1, ZDHHC3, ZER1, ZFYVE1, ZNF202, ZNF277, ZNF33B, ZNF385A, ZNF467, ZNF487, ZNF575, ZNF584, ZNF621, ZNF763, ZNF836, ZNF846, ZNF862, ZNG1B, ZSCAN5A
Column: BNEO_NEO-2026-001080R1-mmc3.xlsx-AML3_PITvs_VEH-SYMBOL

Genes (1279): AAMDC, ABCA1, ABCA3, ABCA7, ABCF2, ABCF2-H2BK1, ABHD4, ABTB1, ACAD10, ACAT2, ACBD4, ACP6, ACSF2, ACSL5, ACSS2, ACTL6A, ACTR3B, ACVRL1, ADA2, ADAMTS1, ADAMTS10, ADAMTS13, ADD1, ADGRB1, ADGRE5, ADGRG5, ADGRL1, ADPRH, ADRB2, ADSL, AEN, AGAP2, AGMAT, AGPAT4, AGRN, AHCY, AHNAK, AHNAK2, AIMP1, AK4, AKAP1, AKAP13, ALDH18A1, ALDH1A1, ALDH1B1, ALDH2, ALDH3B1, AMDHD1, ANAPC13, ANG, ANKLE1, ANKRD29, ANO10, ANO8, ANP32A, ANPEP, ANXA1, ANXA2, ANXA4, ANXA5, ANXA6, ANXA8, ANXA8L1, AP1G2, APOBEC3C, APOBR, APOL3, APOO, ARHGAP25, ARHGAP30, ARHGAP31, ARHGEF10L, ARHGEF3, ARHGEF40, ARHGEF9, ARL8A, ARSD, ART3, ASCC3, ASIC1, ASPNAT, ATAD3A, ATAD3B, ATF6B, ATOSA, ATOSB, ATP2B4, ATP8B3, AZIN2, BAG2, BBC3, BBS2, BCAS2, BCCIP, BEND3, BLMH, BLNK, BMF, BMS1, BOLA3, BOP1, BRIX1, BTD, BTG3, BTN3A1, BZW2, C11orf21, C11orf68, C12orf43, C12orf75, C12orf76, C16orf54, C1QBP, C1RL, C1orf21, C1orf54, C2orf68, C2orf81, C8orf33, C9orf40, CA2, CA5B, CACFD1, CACYBP, CALCOCO1, CALHM2, CAMK2N2, CAMLG, CAMP, CAPG, CAPN1, CAPN2, CAPN9, CAPS, CARM1, CASP10, CASP6, CAVIN3, CBARP, CBS, CBX7, CCDC102B, CCDC146, CCDC149, CCDC191, CCDC24, CCDC28A, CCDC59, CCDC69, CCDC86, CCDC92, CCDC97, CCDC9B, CCNA1, CCNB1IP1, CCND1, CCNDBP1, CCNE1, CCT2, CCT3, CCT4, CCT5, CCT6A, CCT7, CCT8, CD244, CD37, CD44, CD53, CD70, CD72, CD82, CD9, CDC25A, CDC25C, CDC42EP1, CDC42EP3, CDC42EP4, CDC45, CDC6, CDCA4, CDCA7L, CDK4, CDK5R2, CDKL3, CDKN2D, CEBPB, CELSR3, CENPV, CEP63, CEP83, CERS1, CFP, CHAC2, CHCHD3, CHCHD4, CHERP, CHRNA5, CHRNB1, CHST10, CHST11, CIAO1, CIAPIN1, CIBAR1, CIMAP1B, CKAP4, CLDN23, CLEC3B, CLN6, CLSTN1, CLSTN3, CLUH, CMSS1, CNBP, CNPPD1, CNPY4, CNTRL, COL6A2, COL9A3, COPS3, COPS4, COQ3, CPAMD8, CPQ, CRACR2A, CRAT, CREB3L4, CRIP1, CRIP2, CRISPLD2, CRYBG1, CRYZL1, CSE1L, CSF2RA, CSF3R, CSPG5, CSTF2, CTC1, CTDSP1, CTNNA1, CTPS1, CTSB, CTSC, CTSH, CTU2, CUL7, CX3CR1, CXCL1, CXCL11, CXCL8, CXCR4, CYB5D1, CYCS, CYRIA, CYTH1, DAAM1, DAPP1, DBNDD1, DCAF13, DCTD, DCTN2, DCUN1D5, DDN, DDX1, DDX18, DDX31, DDX47, DDX55, DENND5A, DEPDC5, DES, DESI1, DFFA, DGCR8, DHODH, DHRS1, DHRS7, DHX30, DHX37, DHX9, DIAPH1, DKC1, DLL4, DLX1, DNAAF5, DNAH14, DNAJA1, DNAJA3, DNAJA4, DNAJB1, DNAJB6, DNAJC11, DNAJC13, DNAJC2, DNAJC25, DNASE1, DNASE1L1, DNASE2, DOCK11, DORIP1, DOT1L, DPH2, DPYSL3, DPYSL4, DST, DTWD1, DTX4, DUSP10, DUSP14, DUSP18, DUSP2, DUSP9, E2F4, E2F5, EARS2, EBNA1BP2, EEF1AKMT4, EEF1E1, EEF2KMT, EFCAB11, EFHC1, EGR1, EGR4, EI24, EIF1AD, EIF2B3, EIF2S1, EIF3J, EIF4H, EIF5A, ELAC2, ELL3, ELOA, EMC1, EMP1, EMP3, ENG, ENHO, ENOPH1, EOMES, EPOR, EPS8L2, ERG28, ERGIC1, ERH, ERMAP, ESF1, ESRP1, ETF1, ETV4, EVI2A, EVI2B, EXOSC2, EXOSC3, EXOSC9, EZR, F11R, FABP5, FAM20C, FAM216A, FAM219B, FAM222A, FAM228B, FAM43A, FAM86B1, FAM89A, FARSA, FARSB, FBRSL1, FBXL2, FBXO24, FBXO25, FCER1G, FCHSD1, FDFT1, FEM1A, FERMT1, FFAR4, FGD2, FGD3, FGFR4, FGFRL1, FIG4, FKBP1B, FKBP4, FLOT2, FLRT2, FMNL1, FOS, FOXO4, FSAF1, FUT4, FXN, FXYD6, FZD2, G0S2, GABARAPL1, GABPB1, GAL, GAS6, GATAD2A, GBGT1, GBP3, GCA, GCSH, GEMIN4, GEMIN5, GFI1, GFM1, GFM2, GGPS1, GINS3, GLIPR1, GLRX, GLRX2, GM2A, GNAI2, GNG7, GNL3, GOLGB1, GOSR2, GOT2, GPA33, GPATCH4, GPBAR1, GPC1, GPN3, GPR132, GPR153, GPR3, GPR85, GRN, GRPEL1, GRWD1, GSN, GSPT1, GSTM4, GSTT2, GTF2A2, GTF2F2, GTPBP2, GTPBP4, GZF1, H1-0, H2AC11, H2AC6, H2AZ1, H2BC21, HAT1, HCFC2, HCK, HDAC11, HDAC5, HDAC6, HECTD3, HEXIM1, HINFP, HIVEP3, HMBS, HMGCL, HNRNPAB, HNRNPD, HNRNPDL, HNRNPU, HOXB13, HS1BP3, HSBP1, HSD11B1, HSD17B7, HSD3B7, HSP90AA1, HSP90AB1, HSPA14, HSPA4, HSPA4L, HSPA5, HSPA8, HSPA9, HSPD1, HSPE1, HSPH1, HYAL2, HYOU1, IARS1, ICA1, IDH3A, IDNK, IER5, IFRD2, IFT57, IGFLR1, IGSF10, IL10RA, IL10RB, IL15RA, IL18, IL3RA, IL7R, ILF3, IMP4, ING4, INPP5K, IPO11, IPO4, IPPK, IQCN, IQGAP1, IQGAP3, IQSEC1, IQSEC2, IRAG2, IRF5, IRF8, IRX5, ISG20L2, ISOC1, ITGA5, ITGA7, ITGAM, ITGB7, ITPRIPL1, IVNS1ABP, JAZF1, JHY, JMJD4, JUN, JUND, KASH5, KATNAL1, KATNB1, KAZN, KCNG1, KCNK5, KCNMB1, KCTD11, KCTD15, KCTD2, KCTD21, KCTD7, KIAA0040, KIAA0408, KIF3C, KIFAP3, KLC1, KLC4, KLF15, KLF2, KLF6, KLHDC2, KLHL21, KLHL29, KLHL3, KLHL30, KLK1, KMO, KNOP1, KPNB1, L3HYPDH, L3MBTL2, LAMB3, LAP3, LAPTM4A, LARS1, LAS1L, LBX2, LDHA, LDLR, LETM1, LGALS1, LGALS3, LHX6, LILRB4, LIMA1, LIMS2, LIX1L, LMNA, LOC102724159, LOC102724428, LOC112694756, LOC128706666, LPL, LRR1, LRRC14, LRRC25, LRRC28, LRRC37A3, LRRC4, LRRC59, LRRK2, LRSAM1, LRWD1, LSG1, LSM12, LTC4S, LTK, LTV1, LYAR, LYRM9, LYSMD2, MADD, MAGED2, MAGEF1, MAK16, MANBA, MAP1LC3B, MAP2K6, MAP4, MAP4K1, MAP7D3, MAPK3, MARCHF2, MARCHF9, MARCKSL1, MAT2A, MCEMP1, MCM10, MCUB, MED27, MEFV, METAP2, METTL21A, METTL2A, MEX3A, MFNG, MFSD2A, MFSD6, MGST3, MIEF2, MILR1, MINDY1, MIX23, MKRN1, MLX, MMP2, MPHOSPH10, MPHOSPH6, MROH1, MRPL19, MRPL3, MRPL50, MRPS30, MRPS35, MRRF, MRTO4, MS4A4A, MS4A6A, MST1, MSTO1, MTERF3, MTHFD1L, MTMR11, MTSS2, MUC1, MVK, MVP, MXD3, MXD4, MYBBP1A, MYC, MYCBP, MYO15B, MYO18A, MYO1C, MYO1F, MYO1G, MYOF, N4BP2L1, NAA20, NAA80, NAB2, NAE1, NAF1, NAGK, NAGS, NAPSA, NAT10, NBPF15, NCBP2, NCDN, NCOA6, NCS1, NDOR1, NDUFAF4, NEFH, NEIL1, NEIL2, NEK8, NFE2, NHSL2, NHSL3, NIF3L1, NIFK, NINJ2, NIP7, NIPAL3, NKG7, NKIRAS1, NKRF, NLE1, NLRP1, NLRP12, NME1, NMRK1, NOC2L, NOL10, NOL11, NOL6, NOLC1, NOP14, NOP16, NOP2, NOP58, NOTCH2NLA, NOXA1, NPAS1, NPC1, NPC2, NPM1, NPM3, NRARP, NRBP2, NRN1, NSA2, NSMF, NSUN2, NUCLEOLIN, NUDCD2, NUDT15, NUDT19, NUFIP1, NUMA1, NUP35, NUP62, NUP98, ODC1, OLIG2, OPN3, OPTN, ORAI3, ORC5, ORC6, OSTF1, OTUD1, OXNAD1, P2RX1, P2RX4, P2RY6, P4HA2, PA2G4, PACS1, PACS2, PAICS, PAK1IP1, PAN2, PANK4, PAQR8, PARD6A, PATL2, PAX8, PBX1, PBXIP1, PCID2, PCOLCE2, PDAP1, PDCD2L, PDCD4, PDE1B, PDE4DIP, PDIA4, PDIA6, PDK2, PDSS1, PDXP, PDZD7, PECAM1, PFAS, PFKFB3, PFKM, PGAM5, PGPEP1, PHF5A, PID1, PIGV, PIGZ, PIK3IP1, PIK3R5, PILRA, PIM1, PIM2, PINK1, PINX1, PISD, PKDCC, PLA2G6, PLAAT3, PLAU, PLCB2, PLCD1, PLD1, PLD3, PLD4, PLD6, PLEC, PLEKHO2, PLP2, PLPP1, PLSCR3, PLXNB3, PMM2, PMPCA, PNO1, PNPO, PNPT1, PODXL2, POLD4, POLDIP2, POLE3, POLR1B, POLR1E, POLR1G, POLR2C, POLR3D, POLR3F, POLR3G, POLR3GL, POLR3H, POLR3K, POP1, POU2F2, POU4F2, POU6F1, PPA1, PPARD, PPARG, PPID, PPIF, PPIL1, PPM1F, PPM1N, PPME1, PPP1R15A, PPP1R21, PPP2R2A, PRAM1, PRCP, PREP, PRMT1, PRMT2, PRMT3, PROCA1, PROCR, PRPF19, PRPF4, PRPS1, PRSS16, PSAP, PSMA3, PSMC3IP, PSMC6, PSMD11, PSMD14, PSMD3, PSMD6, PSMD7, PSME3, PSMG1, PTBP1, PTDSS1, PTGDS, PTGER4, PTK6, PTPN18, PTPN7, PTPRA, PTPRN2, PTPRO, PTS, PUM3, PUS7, PVR, PWP1, PWP2, PXN, PYCR1, QSOX2, RAB37, RAB3A, RAB4B, RAB5B, RABAC1, RABGGTB, RABIF, RAE1, RAET1G, RAP1GAP2, RARS1, RASA4B, RASGRP4, RASL10B, RASL11A, RASSF7, RBM28, RBMX, RCC1, RCC2, RCL1, REPIN1, RETREG2, RETREG3, RETSAT, REXO4, RFT1, RGS16, RHEBL1, RHOA, RHOB, RHOC, RIN3, RINL, RIOK1, RIOK2, RIOX1, RIOX2, RIPK1, RIPK3, RIPOR2, RMDN1, RMDN3, RMI2, RNASE4, RNASEH1, RNF122, RNF145, RNF19B, RNH1, ROGDI, RPF1, RPF2, RPIA, RPL7L1, RPP40, RPUSD4, RRAS, RRP1, RRP15, RRP1B, RRP7A, RRP9, RRS1, RSL1D1, RSL24D1, RSRP1, RTN2, RTN4R, RUVBL1, RWDD2A, RWDD4, S100A10, S100A4, S100A6, SAMHD1, SAPCD2, SBDS, SCAMP5, SCAPER, SCFD2, SCIMP, SCLY, SCML2, SCO1, SCPEP1, SDC1, SDHAF3, SDS, SEC23B, SELPLG, SEMA4A, SEMA4B, SERBP1, SERINC2, SERPINB1, SERPINH1, SET, SETD3, SETD6, SF3A3, SFTPD, SFXN3, SGK3, SH2D3C, SH2D4A, SH3BP5, SH3BP5L, SH3GLB1, SHISA4, SIAE, SIGMAR1, SIRPB2, SIRT2, SIRT5, SLA, SLBP, SLC10A4, SLC12A3, SLC12A9, SLC16A13, SLC16A5, SLC19A1, SLC1A4, SLC20A1, SLC25A17, SLC25A22, SLC25A33, SLC25A5, SLC27A2, SLC29A1, SLC2A1, SLC2A3, SLC2A6, SLC35D2, SLC35D3, SLC38A5, SLC41A1, SLC41A3, SLC43A3, SLC46A1, SLC5A6, SLC66A3, SLC67A1, SLC68A1, SLC6A8, SLC7A5, SLC7A7, SLC8B1, SLC9D1, SLCO4A1, SLFN5, SMG5, SMIM14, SMIM48, SMN1, SMO, SNAPC5, SNN, SNRPB2, SNRPE, SNX15, SNX33, SORD, SPACA9, SPIB, SPRY4, SPSB3, SRD5A1, SRF, SRPK3, SRPRA, SRPRB, SRSF2, SRSF3, SRSF6, SRSF7, SRXN1, SSB, SSBP2, SSBP3, SSRP1, ST6GALNAC4, STAC3, STAG3, STAMBPL1, STAT5A, STEAP3, STIP1, STK10, STK17A, STK38, STON1, STX2, SUMO3, SUN2, SUPT16H, SUSD1, SYF2, SYNC, SYNE1, SYNGR3, SYT11, SYT17, TBC1D17, TBCC, TBX19, TCERG1, TCOF1, TCP1, TCTA, TEPSIN, TERT, TEX10, TEX30, TFAP4, TFB2M, TGFB1I1, THBS3, TICAM2, TIMCC, TIMM17A, TIMM21, TIMM23, TIMM8A, TIMP2, TIPE1, TIPIN, TK2, TLCD3A, TMA16, TMBIM1, TMEM106A, TMEM107, TMEM120B, TMEM126B, TMEM14A, TMEM177, TMEM191B, TMEM191C, TMEM201, TMEM44, TMEM53, TMEM59, TMEM62, TMEM63B, TMEM70, TMEM80, TMT1A, TMUB2, TMX2, TNFRSF12A, TNFSF10, TNFSF12, TNFSF13, TNFSF9, TOE1, TOMM22, TOMM34, TOMM40, TOMM5, TONSL, TP53I11, TP53I3, TP53INP1, TP53INP2, TP53RK, TPD52L2, TPP1, TPRG1L, TPRKB, TRAF3, TRAF4, TRAP1, TRIB1, TRIM13, TRIM34, TRIM38, TRIM65, TRIM69, TRIM9, TRIOBP, TRIP13, TRIP4, TRIT1, TRMT10C, TRMT6, TRPM4, TSC22D3, TSEN2, TSPAN14, TSPAN3, TSPAN32, TSR1, TTC38, TTC4, TTC7A, TTI1, TTLL1, TTLL12, TTLL3, TUBA1A, TUBA8, TUBB2A, TUBG1, TWNK, TXNDC5, TXNIP, TYW3, U2AF1, U2AF2, UACA, UBALD2, UBE2V2, UBIAD1, UBQLN4, UBTF, UBXN8, UCP2, ULBP2, UNC5B, UNG, URB2, URI1, USP10, USP2, USP39, USP40, UTP11, UTP14A, UTP15, UXS1, VAT1, VDAC1, VGLL4, VIM, VMAC, VPS35L, VPS39, VPS8, VPS9D1, VRK3, WASHC2C, WASHC3, WBP1L, WDR12, WDR19, WDR4, WDR43, WDR45B, WDR5, WDR73, WDR75, WDR77, WDTC1, WIPI1, WNK2, WNT10B, WT1, XBP1, XPO5, XRCC3, XRCC5, YARS1, YIPF3, YPEL1, YPEL3, YPEL5, YRDC, YTHDF1, YWHAE, YWHAH, ZBTB2, ZC3H15, ZCCHC17, ZCWPW1, ZDHHC3, ZER1, ZFYVE1, ZNF202, ZNF277, ZNF33B, ZNF385A, ZNF467, ZNF487, ZNF575, ZNF584, ZNF621, ZNF763, ZNF836, ZNF846, ZNF862, ZNG1C, ZSCAN5A
Column: BNEO_NEO-2026-001080R1-mmc3.xlsx-AML3_PITvs_PITandGGPP-ensembl_gene_id

Paper: PMC13676112 (part 3 of 4)
